Paper: PMC5599045
Source: Rummagene, which extracts columns of genes from supplementary tables. Genes are given as human symbols even where the study used another organism, and not in the table's order.

Column: pone.0184895.s009.docx-1-List_of_antibodies_used
Caption: 10% mouse serum to block unspecific antibody binding and stained 20’ with specific antibodies (**S1 Table**)  Upper Left panel: FACS settings used. Upper Right panel: list of the antibodies used for co-expression analysis in HPCs, CECs and OECs. Details on the staining procedure are reported in Methods. Lower panel: primers used for RT-PCR and relative product size. HPRT1 was used low expressed housekeeping gene, B2M as highly expressed housekeeping gene. Additional details are in Methods.(DOCX)  Click here for additional data file
Genes (7): MCAM, CDH5, PTPRC, KDR, CD34, PROM1, PECAM1
